Gene lists read by software from the paper's tables and supplementary files (Rummagene). Names were converted to human gene symbols, whatever the organism studied; row order is not kept.

Genes (287): FARP1, CEBPD, BMERB1, CYB561, STAC, ZNF229, CHODL, ATF3, SULF2, TBX4, MIPEP, MLIP, VLDLR, CXADR, KAZALD1, BTK, NUAK1, MAMLD1, SDSL, SCARF2, SCGN, MMP2, MYD88, STEAP2, RCOR2, TEF, NCALD, BIVM, ZNF302, EFS, ITGA7, MACROD1, SCRN1, CKAP2, DYRK4, PBX3, SNAP91, IL12A, HGF, KLHL41, TP53INP1, ANXA1, AQP3, HOXA1, EID2, SLITRK3, SHANK2, BLM, ELF4, ADA, CALCB, IGFBP4, IGFBP5, SPP1, CLSTN2, ACADL, PDE6B, B3GAT2, AKR1A1, EGR1, IFRD1, PLEKHA6, PXYLP1, CLCA1, REEP1, PXDN, DDIT3, INPPL1, OBI1, PTPRO, GCNT2, CHD5, TIRAP, RAPGEF4, GEM, FGFBP3, CLIC2, TGDS, FOS, DOCK11, POPDC2, HTATIP2, VEGFB, ASIC4, RASSF7, CYP1B1, SLC27A2, GPC6, GDF1, CPAP, MR1, HMGB1, B3GLCT, GPM6B, FADS1, BARHL1, ITPR3, GALNT14, NBL1, FANCF, NPY1R, ATF5, HSD3B7, STK24, NKX2-1, PLA1A, NXN, CXCL14, BATF3, MDK, DLG3, SPRY4, SCN3A, TNIP2, CELSR2, CPB1, ARC, HOXD11, LUM, EPDR1, ARHGAP8, ITGB1, EPSTI1, FOXO1, CAGE1, TGFBR3, DCUN1D2, FSTL1, PTGR1, CPO, NANOS1, CAPNS1, RCAN2, TNFRSF21, FEV, DZIP1, RAI14, CDKAL1, PROC, SBF2, AKR1C3, SPOCK1, KHDRBS3, CLMP, SLC29A4, CDH22, PLAAT3, NTS, BOLA1, POGLUT3, EGR4, RAP2A, SERPINI1, RPL39L, SAP18, MLF1, FGFR2, DGKZ, ARHGAP22, RPL27A, CACNA2D2, SCG2, CCNL1, DUSP10, FHIT, NAP1L3, CYP26B1, PTCHD1, DNAH11, RGS3, DRD2, TM7SF2, OSBPL10, C1QL1, MED4, TBX2, PRUNE2, SYNGR4, SPARCL1, DNAAF4, HES6, UGGT2, SRPK3, HTR7, HBEGF, PBDC1, ZC3HAV1, TSPAN14, ARHGEF6, DACH1, BDKRB1, VDR, CDH19, CYP4V2, CFAP263, LGI2, DUSP2, SDC2, DUSP1, TRDMT1, RBKS, BDKRB2, LRRN3, CLC, DEPTOR, MAB21L1, BTN3A3, PCCA, NECTIN2, HSPA6, HRAS, VIM, TRAF6, LMO2, ALK, PTP4A3, ADGRL3, KLHL5, BOC, INHBE, DNM3, PYGL, CSRNP1, GHR, RXRA, CRYM, RPS16, TP53I11, KCNG1, SLITRK2, LRCH1, KRT13, UACA, CACNA1H, FRMD8, MCAM, POLR2I, PNMA2, MSX1, SORCS3, AGPAT4, MSI1, DDB2, SYT7, DNER, SMPDL3B, MN1, PAX6, HLA-DRB1, LIN7C, CTNNBIP1, TRIM13, POLR2J2, GLIPR2, CD82, RAB26, SLC6A15, LRPAP1, FNDC5, LYN, BANK1, MFAP4, RAB31, PLK3, FOSB, LHX2, HMOX1, SGK1, DYNC1I1, NAP1L5, SH3BGRL, SORBS2, HNRNPUL1, NPTX2, TJP2, FFAR4, ING1, ATP9A, CAPN1, SKA3, DHRS2, ADD1, SSBP2, PIDD1, MYOM2, CRMP1, CREB5
Column: 1471-2121-11-23-S2.XLS-Sheet1-Entrez_Gene_Name
Caption: a large number of transcripts in untreated U373cc3 cells compared to U373neo (Additional File **2**)  Additional file 2List of genes differentially expressed in untreated U373neo cells versus U373cc3 cells. The Table shows results of comparative expression array analysis of the glioblastoma cells U373 stably transfected with CC3 (U373cc9) versus control transfected U373 neo. Transcripts upregulated in U373cc9 cells are shown in the first (upper) part of the Table, and transcripts downregulated in U373cc3 versus U373neo are shown in the second part of the Table  Click here for file

Genes (432): RSF1, SEC24B, GALNT7, ARHGAP32, HMGXB4, RAI1, ZCCHC14, DICER1, PEX14, REV3L, NDE1, OTUD4, WDR44, FBXL15, FNDC3A, MEIS2, FRMD6, SLC10A3, NUP153, SMNDC1, ARID4B, DYRK1A, TCF20, RLF, GADD45B, AGAP1, CCSER2, ADCY9, CEBPA, CYP1A2, SATB1, ICE1, ARHGEF3, FOXJ3, ABL2, HIVEP2, CD2AP, STAM, ZBTB4, EYA4, GZF1, RAB8B, ASXL3, CUX1, ITPKB, DAB2IP, VAV3, SNRPD2, SNTB2, SNCA, SACS, CHD1, PSD3, ATL2, ADNP, SEC24D, PPFIA1, RNF13, NETO2, GOLGA4, ZFHX3, NCOA7, PLCB1, TSPYL2, ZBTB44, DACH1, UVRAG, CDH7, WDFY3, MESP1, RNGTT, PITPNB, NEU1, ZNF594, TAB2, PRRG1, GLCCI1, LARP4B, MTCL1, CYTH3, CPEB3, KIF2A, NR3C1, FGFR2, BCOR, ARL4D, MAP3K4, VAMP1, AFF1, LRP8, PRDM10, RAPGEF2, SINHCAF, POU2F1, AKAP10, MLLT3, RPTOR, SLK, BCAR1, PLCL2, USP37, PANK1, CNOT2, COP1, ZNF292, STAMBPL1, CAMSAP1, KANK1, NIN, MEGF9, CHST11, MAP3K5, PRDM6, RBM27, USP8, KCND2, GAREM1, EPC2, RAPGEF4, CHD7, WWTR1, CTDSPL, ZDHHC14, MIEN1, BICRA, FIP1L1, ACVR1, PARG, ARAP2, H3C10, MCM9, BCAR3, DCBLD2, C1orf35, MEF2C, U2AF1, PPP4R3A, UBE2H, STK3, PKN2, NFKB1, HOMER1, ADM, RSBN1L, TULP4, PIK3R1, AKAP13, CDYL, SOCS5, MAPK14, HEY1, EPHB2, H2BC21, ANKRD11, MTSS1, FAM53B, B4GALT5, TNFRSF19, ST3GAL6, GRIN3A, GOLPH3, SLCO3A1, RANBP2, KCMF1, CENPA, CLBA1, SPEN, KIF18A, MGA, NCOA1, TSPAN5, SNCAIP, ESF1, INO80, DOK6, LMTK1, CDK9, TIMP3, ADGRL2, MAP4K3, SGMS1, EPS8, USP15, CREB1, FBXO34, RRP8, JMJD1C, RPS6KA5, SEMA6A, SERTAD1, USP47, SCML2, PBX3, COG3, GRK5, MRPS25, UBE3A, UBE3C, SATB2, FCHO2, MTMR12, MIPOL1, IRS1, ISG15, NDUFB2, CBFA2T2, KIN, SVIL, GIGYF2, ZNRF2, CTHRC1, PAFAH1B1, FOSB, SHOC2, KLHL20, GFOD1, INSM2, ZNF609, AEBP2, GNAI1, C12orf57, NDC80, FAM171A1, MAN2A2, LCOR, MAFB, TUBGCP3, CDK13, SETBP1, SLC30A1, ATXN7L1, WDR7, EPHB1, BMPR1A, LHFPL2, USP10, NMT2, ATAD1, TCF4, ADAM10, KAT6A, SPRED2, TOGARAM1, ST18, NOL4, FBXW7, PMM2, ADGRB3, NUMB, BARD1, SENP6, NCOA3, PHF3, KIF20B, RELCH, MRPL43, LURAP1L, GOSR1, KDM4C, KPNA3, PPP2R2A, GABPB2, GSK3B, HBEGF, ATP11B, ARHGAP21, SETD2, FOXO1, DTYMK, DNAJC6, MECP2, ZMIZ1, ZEB1, ZNF17, MOB1B, PAK5, GPR63, TBL1X, ATP5MK, DPYD, MBNL2, NLGN1, ZHX3, PTGFRN, DIP2C, GCNT2, RGPD8, DEPDC1B, LIN9, ZNF280C, CREBBP, TANK, NUP35, SAP18, KIF21A, PTPRK, UBE2R2, PLK3, FUT8, HIPK3, LUZP1, CLCN2, CCDC88C, SIN3A, NCK1, EGFR, RGS2, ATP10A, ROCK1, RXRA, PRKD1, PTPN9, ESRRG, ARHGAP35, ARL8A, PDE3B, PPP1R12A, IRF1, COX10, ZEB2, RNF111, NIPBL, RASA1, TEX2, CDKN2B, MMAA, P2RX4, C2CD2, SCAF8, PHACTR4, FCHSD2, STRN3, PDS5B, SUSD6, GLRB, PDZRN3, ZZZ3, PIBF1, GPHN, JAZF1, CTCF, GTF2IRD1, SFSWAP, SLC25A12, TASP1, ANKH, FYN, ARC, TAF4, AFAP1, CBFA2T3, COBLL1, KCNN2, NEXMIF, PSMC3IP, SRPK2, JAK2, PUM1, EHBP1, NPAT, TAX1BP3, KIAA1549, BBX, CDK14, SMURF2, MT1X, STX6, ATP2B2, GPC6, ANO6, LAMC1, RBM39, GLCE, JARID2, ROCK2, EYA1, NPTN, TRPS1, LRRC8D, SNAI1, ASAP2, ZFYVE9, NAA15, TPST1, DMAC1, PLPP5, MAPK8, SUZ12, HNRNPA0, KMT5B, MTF2, ATP13A3, MAP4K5, RAB28, NHSL1, EXT1, MAP2K4, ESCO1, CSNK1G1, FOS, TLK2, ARHGAP11A, MAP3K3, LFNG, CDK8, CENPE, TBL1XR1, ARID1A, FBXO11, WAC, FOXN3, CLIP1, ABTB2, TRIM24, TRAK1, HIRA, PIAS1, CPEB2, LRIG1, KIF15, H4C5, E2F3, NFIA, ATF3, ZNF644, FNBP1L, MED13L, CLVS2, PTPN12, CHD9, MLLT10, PMAIP1
Column: 1471-2121-11-23-S3.XLS-Sheet1-Entrez_Gene_Name
Caption: impaired repair of UV induced DNA damage we have conducted expression array analysis of U**3**  Additional file 3List of genes induced or repressed after UV exposure in U373 clones with or without exogenous CC3. The Table shows expression changes induce by UV in glioblastoma clones. U373neo and U373cc3 cells were exposed to 20 J/m2 UV. RNAs were prepared two hours later. Transcripts induced and repressed by UV are listed; ranking was based on U373neo cells  Click here for file

Paper: PMC2867790
